Source: Rummagene, which extracts columns of genes from supplementary tables. Genes are given as human symbols even where the study used another organism, and not in the table's order.

Genes (132): ABL1, ACHE, ACTN2, ADH5, AGRN, AKT1, ALOX12, ANXA11, APOE, ASL, ATP2A2, B2M, BCL2, BIRC5, BRF2, C9orf72, CALM2, CARS2, CAV1, CCNA2, CD34, CD79A, CDK4, CFH, CHKB, COL2A1, CPT1B, CRYAA, CTSB, CXCL16, CYBB, CYP1B1, CYP2E1, DDAH2, DLD, DNMT1, DUSP19, EDNRB, EIF2AK4, ELK1, EPHA4, ERN1, F3, FASLG, FGF7, FMO2, FOXO4, GAA, GCH1, GH1, GLS2, GPX3, GRM1, GSTM1, GYG1, HADHA, HDAC2, HLA-DRA, HP, HSP90AA1, HSPA9, HTT, IFNG, IL11, IL1RAPL2, IL6, ISG15, JAK2, KCNQ1, KLRK1, LCAT, LTA, MAP2K4, MAPK12, MAPKAPK5, MDM2, MME, MRAP, MSRB1, MTFMT, MTR, MYH7, NDRG1, NDUFS1, NEDD8, NFU1, NOS1AP, NPPB, NRAS, ODC1, OSGIN2, PDE5A, PECAM1, PGD, PIK3R2, PLAT, POLG, PPARGC1A, PRDX2, PRKCD, PRPH, PTPA, PYCR1, RARA, RNASE3, RTN4, SCARB1, SDHA, SELENOT, SESN2, SIAH1, SLC18A3, SLC25A3, SLC7A1, SNCA, SORD, SRF, STK39, TACO1, TCF7L2, TGFB2, TIMP2, TMEM161A, TNFSF4, TPM1, TRMT10C, TTPA, TYMP, UCN, VARS2, VIM, XDH
Column: DataSheet_1.docx-3-A2M
Caption: sets, GSE70362 (mRNA set), and GSE15227 (mRNA and external validation sets), were retrieved ( **Supplementary Table S1**)  Click here for additional data file

Genes (131): ACACA, ACO1, ACTN4, ADIPOQ, AGT, AKT2, ALOX15, ANXA2, APOH, ASPA, ATP5F1A, BACE1, BCL2A1, BLK, BSG, CACNA1A, CALM3, CASP1, CAV3, CCNB1, CD36, CD80, CDK5, CFI, CHMP2B, COMT, CPT2, CRYAB, CTSD, CXCL2, CYC1, CYP20A1, CYP3A4, DDC, DLG4, DRD1, DYNC1H1, EEF1A1, EIF2B3, ELN, EPHX1, ERO1A, F5, FASN, FGFR1, FMO3, FOXP3, GAD1, GCLC, GHRL, GLT8D1, GPX4, GRM5, GSTM2, GZMB, HADHB, HDAC9, HLA-DRB1, HPRT1, HSP90AB1, HSPB1, HYOU1, IGF1, IL12B, IL1RN, IL6R, ITGA2, JAZF1, KCNT1, KNG1, LCK, LTF, MAP2K6, MAPK13, MAPT, MECOM, MMP1, MRPL44, MSRB2, MTHFR, MYLK, NDUFA1, NDUFS2, NEFH, NGB, NOS2, NPY, NRF1, OGDH, OSM, PDGFB, PENK, PGK1, PINK1, PLAU, POMC, PPIA, PRDX3, PRKCG, PSEN1, PTPN1, PYCR2, RB1, RNF112, RUNX2, SCGB1A1, SDHAF1, SELL, SET, SIGMAR1, SLC19A3, SLC25A4, SLC7A11, SNCAIP, SORL1, SRXN1, STK4, TACR1, TECRL, TGFB3, TJP1, TNF, TNIP1, TPO, TRPA1, TTR, TYR, UCN2, VASP, VIP, XIAP
Column: DataSheet_1.docx-3-AARS2
Caption: sets, GSE70362 (mRNA set), and GSE15227 (mRNA and external validation sets), were retrieved ( **Supplementary Table S1**)  Click here for additional data file

Genes (130): ACAD8, ACO2, ADA, ADM, AGTR1, ALAD, ALOX5, ANXA5, APP, ASS1, ATP5PD, BACH1, BCL2L1, BLOC1S1, BTD, CACNA1C, CALR, CASP2, CBS, CCND1, CD38, CD86, CDK6, CFLAR, CHUK, COQ2, CR1, CS, CTSG, CXCL8, CYCS, CYP21A2, CYP3A5, DDIT3, DLST, DRD2, DYNLL1, EEF2, EIF2B4, ENC1, EPHX2, ESR1, F8, FCGR2A, FH, FMO4, FRZB, GADD45A, GCLM, GIGYF2, GLUD1, GPX5, GRN, GSTM3, HAMP, HERPUD1, HMGB1, HPSE, HSP90B1, HSPB2, IAPP, IGF1R, IL13, IL2, INS, ITGAL, JUN, KDR, KRAS, LCN2, LYN, MAP2K7, MAPK14, MATR3, MECP2, MMP13, MRPS14, MSRB3, MT-ND1, MYO9A, NDUFA10, NDUFS3, NEFL, NGF, NOS3, NQO1, NRG1, OGG1, OTC, PDGFRB, PEPD, PHYH, PKD1, PLAUR, PON1, PPIF, PRDX4, PRKCZ, PSEN2, PTPN11, PYGM, RBP4, ROCK1, RXRA, SCN2A, SDHAF2, SELP, SETD2, SIL1, SLC1A1, SLC2A1, SLC8A1, SNCB, SOX2, SST, STUB1, TAF15, TEK, TGFBR1, TLR2, TNFAIP3, TOP1, TPPP3, TRPM2, TUBA1B, TYRP1, UCP1, VCAM1, VIPR1, XRCC1
Column: DataSheet_1.docx-3-ABCA1
Caption: sets, GSE70362 (mRNA set), and GSE15227 (mRNA and external validation sets), were retrieved ( **Supplementary Table S1**)  Click here for additional data file

Genes (133): ACAD9, ACOX1, ADAM10, ADORA2A, AHR, ALB, AOC3, AQP1, ATF2, ATR, BACH2, BCL2L11, BLVRB, CACNA1S, CAMK2G, CASP3, CCK, CCNF, CD4, CDC25C, CDKN1A, CFTR, CIITA, COX15, CR2, CSF1, CTTN, CXCL9, CYGB, CYP27A1, CYP4F2, DECR1, DMD, DNAJC13, DRD3, DYRK1A, EGF, EIF2S1, ENDOG, EPO, ESR2, FAAH, FCGR2B, FIG4, FMR1, FTH1, GADD45B, GDF15, GJA1, GLUD2, GPX7, GSK3B, GSTM4, H2AC18, HAO1, HFE, HMGCL, HPX, HSPA14, HSPD1, ICAM1, IGF2, IL15, IL23A, INSR, ITGAM, JUNB, KEAP1, KRIT1, LDLR, LONP1, LYRM4, MAP3K1, MAPK3, MB, MET, MMP14, MRPS16, MT-ND2, MT3, MTRFR, MTTP, NAGS, NDUFA12, NDUFS4, NEIL1, NGFR, NOSIP, NQO2, NTF3, OLR1, OXA1L, PDGFRL, PEX11B, PIGA, PKLR, PLCB1, PON2, PPIG, PRDX5, PRKD1, PSIP1, PTPN22, QDPR, RCAN1, RORA, RYR1, SCN4A, SDHB, SENP3, SETX, SIRT1, SLC1A2, SLC2A4, SLPI, SNTA1, SP1, STAT1, SULT1A3, TALDO1, TERT, TGFBR2, TLR3, TNFRSF10A, TOR1A, TPT1, TRPV1, TUFM, UBC, UCP2, VCL, VKORC1L1, XRCC5
Column: DataSheet_1.docx-3-ABCB1
Caption: sets, GSE70362 (mRNA set), and GSE15227 (mRNA and external validation sets), were retrieved ( **Supplementary Table S1**)  Click here for additional data file

Genes (132): ACADL, ACOX2, ADAM17, ADPRS, AHSP, ALDH1A1, AOX1, AQP4, ATF3, ATXN1, BAD, BCL6, BMP2, C1QBP, CACNA2D1, CAMK4, CASP4, CCL11, CCR5, CD40, CDC42, CDKN1B, CHAT, CLEC4A, COX5A, CRAT, CSF2, CUL1, CXCR1, CYP11A1, CYP2A6, DAO, DEPDC5, DMPK, DRD4, DYSF, EGFR, EIF4E, ENG, EPRS1, ETFA, FABP1, FCGR3A, FIS1, FN1, FTL, GADD45G, GDNF, GLA, GLUL, GPX8, GSN, GSTM5, H2AX, HBA1, HGF, HMGCR, HRAS, HSPA1A, HSPG2, IDH1, IGF2BP1, IL16, IL2RA, IRAK1, ITGB1, KCNE1, KIAA0319L, KRT18, LEP, LOX, MAP3K11, MAPK7, MBL2, MFN2, MMP2, MRPS22, MT-ND3, MTA1, MUC1, NAMPT, NDUFA13, NDUFS6, NEK1, NLRP1, NOSTRIN, NR1H2, NTF4, OPA1, OXR1, PARK7, PDHA1, PEX12, PIK3C2A, PKM, PLCG1, PON3, PPOX, PRDX6, PRKD2, PTEN, PTPN3, RAB5A, RELA, RPA1, RYR2, SCN4B, SDHC, SERPINA1, SFTPB, SIRT2, SLC1A3, SLC40A1, SMAD2, SOCS1, SPARC, STAT3, SUMO1, TARDBP, TF, TGM2, TLR4, TNFRSF10B, TP53, TRAF2, TRPV4, TXN, UBE2D2, UCP3, VCP, VNN1, XRCC6
Column: DataSheet_1.docx-3-ABCC1
Caption: sets, GSE70362 (mRNA set), and GSE15227 (mRNA and external validation sets), were retrieved ( **Supplementary Table S1**)  Click here for additional data file

Genes (133): ACADM, ACP1, ADAMTS13, ADRB1, AIF1, ALDH2, AMPD1, APAF1, AR, ATF4, ATXN2, BAG3, BCR, BMP4, C3, CACNB4, CAMKK2, CASP7, CCL2, CCR6, CD40LG, CDH1, CDKN2A, CHCHD10, CLIC1, COX6B1, CREB1, CSF3, CUL3, CXCR3, CYP11B2, CYP2B6, DAPK1, DES, DNAH8, DRD5, E2F1, EGR1, EIF4EBP1, ENO1, EPX, ETFB, FADD, FCGR3B, FKBP1B, FOS, FUS, GAL, GFAP, GLE1, GNAS, GRB2, GSR, GSTO1, H2BC21, HBB, HIF1A, HMOX1, HRH1, HSPA1B, HTR1A, IDH2, IGF2BP2, IL17A, IL2RB, IREB2, ITGB2, KCNE2, KIF1B, KRT8, LPA, MAOA, MAP3K5, MAPK8, MBP, MGMT, MMP3, MRPS34, MT-ATP6, MT-ND4, MUC5AC, NAT2, NDUFA6, NDUFS7, NES, NLRP3, NOTCH1, NR1H4, NTHL1, OPRD1, OXSR1, PARP1, PDIA2, PEX5, PIK3C3, PKP2, PLD1, POR, PPP1R15A, PRKAA1, PRKG1, PTGIS, PTPRC, RAC1, REN, RPS27A, RYR3, SCN5A, SDHD, SERPINA3, SFTPD, SIRT3, SLC22A5, SLC4A1, SMAD3, SOCS3, SPP1, STAT4, SUMO2, TARS2, TFAM, TH, TLR5, TNFRSF11B, TP53INP1, TRAP1, TSC1, TXN2, UBE2L3, UGT1A1, VDAC1, VPS13C, YAP1
Column: DataSheet_1.docx-3-ABCC2
Caption: sets, GSE70362 (mRNA set), and GSE15227 (mRNA and external validation sets), were retrieved ( **Supplementary Table S1**)  Click here for additional data file

Genes (134): ACADS, ACSL4, ADCY10, ADRB2, AIFM1, ALDH3A1, ANG, APC, AREG, ATF6, ATXN3, BAK1, BDKRB2, BMP6, C4A, CALB1, CAMP, CASP8, CCL3, CCR7, CD44, CDH2, CDKN2B, CHCHD2, CLU, CP, CREBBP, CSK, CX3CR1, CXCR4, CYP17A1, CYP2C19, DAXX, DGKQ, DNAJB1, DSP, ECE1, EHHADH, EIF4G1, ENO2, ERBB2, ETFDH, FAM120A, FDXR, FKBP5, FOXJ1, FXN, GAP43, GFER, GLO1, GP1BA, GRIA1, GSS, GSTO2, H3C14, HBEGF, HK1, HMOX2, HRH2, HSPA4, HTR2A, IDO1, IGF2R, IL18, IL3, IRF1, ITGB3, KCNH2, KIT, LAMP1, LGALS1, LPL, MAOB, MAP3K7, MAPK8IP1, MCL1, MGST1, MMP7, MSH2, MT-CO1, MT-ND5, MUTYH, NCAM1, NDUFA9, NDUFS8, NFE2L1, NME1, NOX1, NR2C2, NTRK1, OPRM1, OXT, PC, PDIA3, PF4, PIK3CA, PLA2G2A, PLG, POU5F1, PPP3CA, PRKAA2, PRKN, PTGS1, PTS, RAC2, REST, RPS6KA5, S100A8, SCO1, SELE, SERPINE1, SFXN4, SIRT6, SLC25A1, SLC5A7, SMAD4, SOD1, SPR, STIP1, SUOX, TAT, TFEB, THBD, TLR6, TNFRSF1A, TP73, TRDN, TSC2, TXNIP, UBQLN1, UNC13A, VDR, VTN, YBX1
Column: DataSheet_1.docx-3-ABCC3
Caption: sets, GSE70362 (mRNA set), and GSE15227 (mRNA and external validation sets), were retrieved ( **Supplementary Table S1**)  Click here for additional data file

Genes (132): ACADVL, ACTA1, ADCYAP1, ADRB3, AKAP9, ALDH3A2, ANGPT1, APEX1, ARG1, ATG5, BAX, BDNF, BRAF, C4B, CALB2, CANX, CASP9, CCL4, CCS, CD46, CDH5, CDKN3, CHEK1, CNR1, CPOX, CRH, CST3, CXCL1, CYB5A, CYP19A1, CYP2C8, DBH, DHCR24, DNASE1, DSPP, ECHS1, EIF2AK1, ELAC2, EP300, ERBB4, ETS1, FANCD2, FECH, FKRP, FOXM1, FYN, GAPDH, GFM1, GLRX, GPT, GRIN1, GSTA1, GSTP1, HBG2, HK2, HNF1A, HSD17B10, HSPA5, HTR2C, IFNA1, IKBKB, IL1A, IL33, IRF5, ITIH4, KCNJ2, KL, LAMP2, LGALS3, LPO, MAP2, MAPK1, MAPK9, MCU, MICB, MKI67, MMP8, MSN, MT-CO2, MT-ND6, MYC, NCF1, NDUFAF2, NDUFV1, NFE2L2, NOD2, NOX4, NR3C1, NTRK2, OPTN, OXTR, PCNA, PDK1, PFKM, PIK3CB, PLA2G4A, PML, PPARA, PPP5C, PRKAB1, PRL, PTGS2, PTX3, RAD51, RETN, RPS6KB1, S100A9, SCO2, SELENOK, SERPINF1, SGCB, SLC11A2, SLC25A13, SLC6A2, SMARCA4, SOD2, SQSTM1, STK11, SYK, TFRC, THBS1, TLR7, TNFRSF1B, TPH1, TREM2, TSFM, TXNRD1, UBQLN2, UNG, VEGFA, VWF, ZC3H12A
Column: DataSheet_1.docx-3-ABCC8
Caption: sets, GSE70362 (mRNA set), and GSE15227 (mRNA and external validation sets), were retrieved ( **Supplementary Table S1**)  Click here for additional data file

Genes (135): ACE, ACTB, ADH1A, ADSL, AKR1A1, ALDH3B1, ANGPT2, APOA1, ARG2, ATM, AURKA, BBC3, BECN1, BRCA1, C5, CALCA, CAPN2, CASQ2, CCL5, CD274, CD55, CDK1, CEBPB, CHGA, CNTF, CPQ, CRHR1, CTLA4, CXCL10, CYB5R3, CYP1A1, CYP2C9, DCTN1, DHFR, DNM1L, DUOX1, EDN1, EIF2AK2, ELANE, EPAS1, ERCC6, EZH2, FARS2, FGF1, FLT1, FOXO1, G3BP1, GBA1, GFM2, GLRX2, GPX1, GRIN2A, GSTA2, GSTT1, H6PD, HCRT, HLA-A, HNF4A, HSD17B4, HSPA6, HTR3A, IFNAR1, IKBKG, IL1B, IL4, IRS1, ITPR1, KCNJ5, KLF2, LANCL1, LIN28B, LRPPRC, MAP2K1, MAPK10, MAPKAPK2, MDH1, MIF, MLYCD, MMP9, MSR1, MT-CO3, MTO1, MYD88, NCF2, NDUFB8, NDUFV2, NFKB1, NOL3, NPM1, NR3C2, NTS, OSER1, P4HB, PDCD1, PDLIM4, PFN1, PIK3CG, PLA2G6, PNKP, PPARD, PRDM10, PRKCA, PRNP, PTK2, PVALB, RAF1, RHOA, RPTOR, S100B, SCP2, SELENON, SERPINH1, SGK1, SLC17A5, SLC25A20, SLC6A3, SMPD1, SOD3, SRC, STK24, SYP, TBK1, TGFA, TIA1, TLR8, TNFSF10, TPI1, TREX1, TSPO, TXNRD2, UBQLN4, UTRN, VEGFC, WRN, ZFAND1
Column: DataSheet_1.docx-3-ABCD1
Caption: sets, GSE70362 (mRNA set), and GSE15227 (mRNA and external validation sets), were retrieved ( **Supplementary Table S1**)  Click here for additional data file

Genes (132): ACE2, ACTG1, ADH1C, AGER, AKR1B1, ALDH9A1, ANK2, APOB, ARNT, ATP13A2, AVP, BCHE, BGLAP, BRCA2, C5AR1, CALM1, CAPN3, CAT, CCN2, CD28, CD69, CDK2, CFAP410, CHKA, COA8, CPT1A, CRP, CTNNB1, CXCL12, CYBA, CYP1A2, CYP2D6, DDAH1, DIABLO, DNM2, DUSP1, EDNRA, EIF2AK3, ELAVL1, EPHA3, ERCC8, F2, FAS, FGF2, FMO1, FOXO3, G6PD, GCDH, GGT1, GLS, GPX2, GRIN2B, GSTA4, GTPBP3, HADH, HDAC1, HLA-B, HNRNPA1, HSF1, HSPA8, HTRA2, IFNB1, IL10, IL1R1, IL5, ISCU, JAK1, KCNMA1, KLF4, LBR, LMNA, LRRK2, MAP2K3, MAPK11, MAPKAPK3, MDH2, MMD, MPO, MSRA, MT-CYB, MTOR, MYH6, NCF4, NDUFB9, NFKBIA, NOS1, NPPA, NR4A2, NUDT1, OSGIN1, PAH, PDE4A, PDYN, PGAM5, PIK3R1, PLA2G7, PNPT1, PPARG, PRDX1, PRKCB, PRODH, PTK2B, PXN, RAG2, RHOD, RRM2B, SCARA3, SDC1, SELENOP, SESN1, SHC1, SLC18A2, SLC25A27, SLC6A4, SNAP25, SORCS2, SREBF1, STK25, TAC1, TBP, TGFB1, TIMP1, TLR9, TNFSF11, TPK1, TRIM21, TTN, TYK2, UCHL1, VAPB, VHL, XBP1
Column: DataSheet_1.docx-3-ABCG2
Caption: sets, GSE70362 (mRNA set), and GSE15227 (mRNA and external validation sets), were retrieved ( **Supplementary Table S1**)  Click here for additional data file

Paper: PMC8630707
